Paper: PMC11524973
Source: Rummagene, which extracts columns of genes from supplementary tables. Genes are given as human symbols even where the study used another organism, and not in the table's order.

Column: DataSheet8.CSV--gene_name
Genes (6): CCL18, CSF1R, IL11, IL18, INSR, TLR7

Column: DataSheet2.CSV--Unnamed_0
Genes (463): AASS, ABCA5, ACADL, ACP5, ADA2, ADAMTS1, ADAMTS5, ADAP2, ADM, ADORA3, AHR, AIF1, AKAP13, AKAP9, ALDH5A1, AMPH, ANGPTL2, ANGPTL4, ANGPTL7, ANKH, ANKRD11, ANKRD36B, ANOS1, ANP32E, ANPEP, APEH, APLNR, APOC1, APOD, APOE, APOLD1, ARC, AREG, ARGLU1, ARHGAP25, ARID5B, ARL4C, ARRB1, ATF3, ATP6V0E2, B3GALNT1, BAG3, BCL6, BEX3, BGN, BHLHE40, BIN2, BLNK, BMAL1, BNIP3, BTC, C1QA, C1QB, C1orf54, C2, CALB2, CAMK2N1, CAPG, CASP1, CCDC102B, CCDC186, CCL18, CCL19, CCL20, CCL25, CCN1, CCNL1, CCR1, CCR5, CD14, CD2, CD4, CD52, CD74, CDKN1A, CDKN2D, CEBPA, CEBPZ, CFI, CHD1, CLEC4A, CLIC3, CLK1, CLU, CMKLR2, COL11A1, COPA, COPZ2, CORO1A, COXFA4L2, CPA3, CPVL, CRIP1, CRISPLD2, CRY1, CSF1R, CSF2RA, CSN1S1, CTSH, CX3CR1, CXADR, CXCL2, CXCL3, CXCL8, CYBA, CYBB, DDIT4, DDX17, DDX3Y, DDX43, DEPP1, DHX9, DIAPH2, DNASE1L3, DNTTIP2, DOCK10, DOCK2, DOK2, DPEP2, DPP4, DPT, DUOX2, DUSP1, DUSP5, EDNRB, EEA1, EFEMP1, EHMT1, EMP1, EPHX1, EPYC, ESF1, ETS2, FBP1, FCER1A, FCF1, FGGY, FHOD3, FKBP5, FNBP4, FOLR2, FOSL1, FOSL2, FOXC2, FPR3, FRZB, FUCA1, FUS, GABRA4, GADD45A, GADD45B, GAL3ST4, GAP43, GBA3, GLT8D2, GOLIM4, GOLM1, GPM6A, GPR65, GPR85, GPR88, GRB10, GTPBP4, GZMA, H2AC8, H3C8, HBB, HBD, HK3, HLA-DMA, HLA-DMB, HLA-DPA1, HLA-DPB1, HLA-DQB1, HLA-DRA, HNMT, HNRNPA1, HNRNPH3, HOXD11, HPGDS, HS3ST3A1, HSD11B2, HTR2B, IER3, IFI44L, IFRD1, IGFBP2, IGLL5, IL11, IL18, IL1R1, IL6, IL6ST, INHBB, INSR, IRS2, ITGAM, ITGB2, ITPR3, JCHAIN, JUN, JUND, KCNK2, KDM6B, KDM7A, KIF20A, KLF6, KLF9, KLHL24, KLHL29, KLRB1, LAIR1, LAMA2, LDLR, LGALS3BP, LGALSL, LGI2, LGMN, LIF, LIPA, LIPC, LMO2, LONRF1, LOXL2, LPP, LRCH1, LRRC15, LST1, LTC4S, LY86, MAFF, MAN2B1, MAP1B, MAPK8IP3, MARCO, MCF2L, MCOLN3, ME2, MEST, MFAP4, MGAT4C, MMP1, MMP13, MMP3, MMP9, MN1, MNDA, MRC2, MS4A6A, MT1M, MTHFD2, MTSS1, MTUS2, MXRA5, MYC, MYOM2, MYRIP, MZT2B, NALF1, NAMPT, NCF1, NCOR2, NEDD9, NELL1, NFAT5, NFIL3, NFKB2, NFKBIA, NID2, NKG7, NKTR, NLGN4X, NOL4, NPAS2, NPL, NPTX2, NPY1R, NUDT11, NUMA1, NXF1, OGN, OLR1, OSBPL8, OTUD4, P2RY13, PCDH12, PCOLCE, PDE1A, PDK1, PDK4, PDLIM2, PDZRN4, PENK, PFKFB3, PHACTR1, PIGA, PIM1, PLA2G15, PLA2G2A, PLBD1, PLIN2, PLK3, PMAIP1, PNMT, PNRC1, POSTN, PPFIBP1, PPP1R15A, PRMT7, PRR5L, PRRC2C, PRSS23, PTBP2, PTGDS, PTGER4, PTGS1, PTGS2, PTN, PTPN6, PTPRC, PYCARD, QDPR, QTRT1, RAC2, RBBP6, RBM6, RBP4, RGS2, RHOB, RHOBTB3, RLF, RND1, RND3, RNF19A, RORA, RRAD, RTN1, RTP4, RUFY2, RYR2, S100A8, S100A9, SBNO2, SCAF4, SCG2, SCML1, SCRG1, SDC1, SDC3, SEC31B, SEMA3A, SEMA5A, SERPINE1, SF1, SF3B1, SFPQ, SFRP5, SGCA, SGCG, SIK1, SIRT4, SLC15A3, SLC16A7, SLC17A9, SLC18A2, SLC19A2, SLC25A36, SLC25A37, SLC2A3, SLC35F5, SLC39A14, SLC5A3, SLC6A8, SLC7A5, SLC7A8, SLCO4A1, SLPI, SMC5, SNAI1, SNAPC1, SNX10, SOCS3, SOCS6, SORL1, SPAG9, SPI1, SPON1, SPP1, SPSB1, SRRM2, SRSF11, SRSF4, SRSF5, SRSF7, ST14, ST8SIA4, STAP1, STC1, STK24, STMN2, SUN1, SYT17, TAC1, TAF1C, TARS1, TDO2, THBS1, THBS4, THY1, TIMP1, TIMP4, TIPARP, TLR7, TLR8, TMEM176A, TMEM176B, TMEM259, TMEM38B, TMEM51, TNFAIP3, TNFRSF10B, TNFRSF10D, TNFSF11, TNKS, TOP2A, TPPP3, TPSAB1, TRA2A, TRAF3IP3, TREM2, TRIL, TRIO, TYROBP, UAP1, UBE2O, UCP2, UGGT2, USP53, USP9Y, VCAN, VEGFA, VEGFC, VKORC1, VWF, WASL, WEE1, WFDC1, WIF1, WNT5B, WSB1, YBX3, ZBTB16, ZBTB38, ZFAND5, ZFP36, ZFP36L2, ZIC1, ZMYM2, ZNF24, ZNF395, ZNF423, ZNF668, ZNF671
